Source: Rummagene, which extracts columns of genes from supplementary tables. Genes are given as human symbols even where the study used another organism, and not in the table's order.

Genes (14): C3 C6 TBL1XR1 C2 BBS9 C4A PLAC8 NUCLEOLIN C7 POLR3H C9 C5 C12orf57 SUPT20H
Column: 10096_2023_4551_MOESM2_ESM.docx-0-Sample_ID
Caption: study, 223 (93%) passed all quality control steps from nucleic acid purification up to **1**  Supplementary file2 (DOCX 57.1 KB)

Genes (14): KRT3 KRT5 KRT14 KRT20 KRT19 KRT7 KRT18 KRT10 KRT17 KRT4 KRT1 KRT15 KRT16 KRT9
Column: 10096_2023_4551_MOESM2_ESM.docx-2-Sample_ID
Caption: study, 223 (93%) passed all quality control steps from nucleic acid purification up to **1**  Supplementary file2 (DOCX 57.1 KB)

Paper: PMC9899194
